Source: Rummagene, which extracts columns of genes from supplementary tables. Genes are given as human symbols even where the study used another organism, and not in the table's order.

Genes (20): F2 PLAC8 C2 C7 F11 F7 C3 F3 F12 C12orf57 C5 C6 F9 C9 C4A F8 ATP5PF F5 SUPT20H F10
Column: 41467_2025_64209_MOESM1_ESM.pdf-1391-Cd1

Genes (16): C7 C5 F3 F12 C3 F8 C4A C6 ATP5PF F11 F10 C2 F5 F2 F7 F9
Column: 41467_2025_64209_MOESM1_ESM.pdf-1392-Cd1

Genes (9): F2 C4A F8 F5 ATP5PF C3 F7 F9 F3
Column: 41467_2025_64209_MOESM1_ESM.pdf-1394-F2

Genes (11): ATP5PF F3 C2 F7 PLAC8 BBS9 C9 F9 SUPT20H C12orf57 C3
Column: 41467_2025_64209_MOESM1_ESM.pdf-1394-F1

Genes (9): C2 F10 C5 SUPT20H C9 C3 C6 F11 BBS9
Column: 41467_2025_64209_MOESM1_ESM.pdf-1395-Unnamed_1

Genes (10): C2 C6 C5 C7 C4A C3 BBS9 C9 C12orf57 PLAC8
Column: 41467_2025_64209_MOESM1_ESM.pdf-1395-C18

Genes (11): C5 ATP5PF F5 C6 C4A F11 SUPT20H BBS9 F10 C2 F12
Column: 41467_2025_64209_MOESM1_ESM.pdf-1395-Unnamed_6

Paper: PMC12533082
